Source: Rummagene, which extracts columns of genes from supplementary tables. Genes are given as human symbols even where the study used another organism, and not in the table's order.

Genes (22): FOXK1 SAP30 BAHCC1 TNRC18 BBX MAX ARID4B ING2 RBBP4 SINHCAF FOXK2 BRMS1L HDAC1 ING1 HDAC2 ARID4A SAP130 RBBP7 SAP30L SIN3A BRMS1 SUDS3
Column: NIHMS1584956-supplement-4.xlsx-SIN3A_associated_Sin3_subunits-Unnamed_0
Caption: (HDAC1 and SAP130) and may require these proteins for capture by SIN3A (Figure 3C; **Table S3**)

Genes (1460): COPG1 SF3B4 MYO1B STOML2 ATP5PO JUP FIS1 NUP43 MAPRE1 CBX3 ZNF395 ARAF EFTUD2 LSG1 RPS18 UBN1 RPL27A KRT13 LMAN1 DHX16 HECTD3 PPIL3 TET3 CNBP TXN DNM1L UBXN4 ATAD3C ESYT2 DYNC1LI1 CNIH4 RPA3 DCD ANKFY1 HSPB1 TSEN34 MRTO4 ARL6IP5 TPT1 MYH14 PSMC2 EIF2S1 PDHA1 PRKAR2A H2BC17 LRPPRC PRPF19 VAT1 GTF3C3 SNRPC MDH1 RAP2B CYB5B CPSF2 TMED4 SNRNP40 RPL23 EEF1D SDHA GALNT2 WDR82 KPRP MBLAC2 CHD4 CDC73 RRM1 NDUFS1 TFAM NOC3L RCN2 HM13 MNT CCDC88A RBBP7 HIRA AGTRAP PYCR3 MCM6 PDCD2L TM9SF3 CHID1 DNAJB1 EIF2S2 MARCKS SBDS POLDIP3 GTF3C4 DDOST COXFA4 COX6B1 EIF3I GATAD1 PKM PDCD6IP COPS8 SNRNP200 CHCHD2 BAX EEF1A2 COPE HMOX2 H2AC21 UBR5 RPSA CSNK2B RAB1A RHOA NTPCR H2AZ1 YME1L1 LSM2 STK26 RACK1 ELOB NDC1 TRIM37 ECT2 RAB11B LIN9 OSBP GMPPA MCM10 CSE1L GDPD1 ACAT1 NUDC SLC25A11 ACOT9 HSPA1B CDK4 NSUN2 RPS25 AP2A2 POR PLK1 SF3B1 FAM241B TUBB8 LGMN HSDL2 ANXA2 DHX36 B4GAT1 CHTF18 GNG12 DDX24 PRMT5 MYL6 ILF2 PRPF4 RAB5C LAS1L CLPTM1 RPS10 KNL1 HUWE1 SNRPD1 DDX19B MXI1 SF1 GEMIN5 HINT2 RANBP1 CDK5RAP1 GPRASP2 RPN2 ICMT ADRM1 MTHFD1L CAPN1 HNRNPD UBN2 TARDBP XPOT CDC42 EIF2S3 SHMT2 AFG2B USP7 SCD PREB ACADSB TPM3 CKB RPS11 PML SLC25A5 STX12 MSN SAP30BP MAGED2 PPIL4 ZNF367 USP9X SF3B5 RUVBL2 TOMM70 MTX3 SOD1 FOXK1 HNRNPR VIM TMEM165 RPS8 P3H1 SUGP2 ACTR2 WRNIP1 CALML5 UBE3C NDUFS3 RBM14 ELP1 LARS1 SERPINH1 NOP14 SFPQ HNRNPA1 SDF4 RPL27 SDF2L1 CDC5L OBI1 DNAJC7 OLA1 TUBA4A KRT78 PKN2 GNAI3 HADHA ATP5F1B SLC16A1 MT-ATP6 PFDN2 RPL7A HSPA4L IARS2 CKMT1A TNRC18 MCM7 COPB2 WDR77 EIF4A1 RRBP1 SUPT16H ATP5F1A ARPC3 U2AF2 ABCD3 ECI1 TRAP1 YWHAQ OBSL1 RPS17 FASN RPL17 EIF5A DNAJB12 EARS2 TUBB RELA PRDX5 PSMA7 NOP56 BOLA2B VAMP7 HDAC2 HSD17B4 RDH11 RPS27L PRPS1 ELOC ALDH1L2 NAA10 DARS1 UNC45A IQGAP3 MYL12A RINT1 DYNLL1 HNRNPA0 RPS20 DDX17 HSPE1 SEC13 RSAD1 CORO1C EIF4A2 MSI1 PANK4 TMOD3 NXF1 C11orf58 CCDC97 PPT1 HSD17B12 RBM14-RBM4 RPL9 IQGAP1 AAAS GNL1 TUFM DOK7 COX5A SLX9 XRN2 PABPC1 PROSER1 DUT HMGB1 PPIA LMAN2L SIN3A PKP2 CKAP4 PLIN3 LTN1 BTF3L4 IPO4 DAD1 TASOR2 FANCI PPP6R3 SSB STUB1 ZNG1A WIZ KRT71 POLR1C TRIM32 ARL1 KHSRP FBXO7 ETFA CAPNS1 CDC45 NAMPT PSMD4 SMARCA1 WDR59 SKP1 H2AC6 MTR SPTLC1 RO60 ALDH3A2 COX15 PHF23 HNRNPH1 DEK TUBAL3 TSR1 HNRNPL SMU1 RPS15A BCKDHA NME1-NME2 RAB21 TGIF2 ACLY KPNA6 TARS1 NT5DC2 MRPL37 PIGK MAVS ZNF512B KPNA2 ARMC6 SEC22B CPSF6 MTAP HSPD1 RALA AIP PPP2CA SF3A3 SPTBN2 YBX1 NUP214 RPL14 SLC12A2 PTMA TET1 OSBPL8 LMNB1 MSH2 ARID4A NRAS LMNB2 TSPYL1 ATP5IF1 ATP2A2 BRMS1 RPA1 DNAJC16 SLC25A1 HNRNPC ACO1 PCMT1 CPVL SCARB2 CTBP1 COPS4 TMEM43 CYB5R3 SEC16A HACL2 PSMC4 CYP51A1 AKAP8L RTN4 SUCLG1 LRRC59 SHC1 TMEM33 SIGMAR1 ANKRD28 SUMO2 MT-CO2 FAM50A SF3A2 SEC23A NPEPPS CNOT1 RFC4 POLR2B TOMM22 CLN6 SACM1L GLT8D1 RPL36 ACTC1 CPSF3 PDIA3 PSMC3 TUBB6 BCLAF1 TSHZ3 PFN1 ZWINT RTCB EMC10 DDX3X PGAM1 MSH6 CLPX LAGE3 EIF5 ZNF704 HBB ZBTB10 RPS14 PMPCB ALB PHAX ERLIN2 RAB2A FOXK2 RPL31 SDHB STK3 HNRNPK GRWD1 ZNF219 LAMP1 CCT2 MRPL4 LIMA1 AARS1 XPO4 PRDX3 SPCS2 GAPDH RBM4 CDK2 FAM3C SNRPD3 LDHA SMARCC1 MXD4 YWHAE TTC27 CCNK EIF3B IGF2R EIF1AX CCAR2 PSAP ATP5ME PEF1 DYNC1I2 RAB24 CYCS RTKN SCAMP2 SMARCA5 ABCE1 MATR3 FAM162A DDX5 HADHB VDAC2 ZNF503 VDAC1 PIN1 RAB10 HEBP1 PDXDC1 SMC1A RPS3A YWHAZ ACTR1A PCBP1 PPP2R1A SSR4 CLPB TRMT2A PSMD1 NAA15 DDA1 RAP1B SEC24C GLUD1 UBAP2L PNO1 HERC2 BCCIP HECW1 EIF3L ATAD3A PAG1 IGF2BP1 ANP32B TMCO1 CFL1 PSMA4 SNRPF RPS13 HNRNPUL1 DDX46 CPSF7 TARS2 RPS19 BZW2 TCEA1 SNRPB2 EIF4A3 EIF3D L2HGDH GNAI2 HLTF RPL4 ZMPSTE24 SRP14 ERGIC1 NOP58 CACNA2D1 ACTN4 ESYT1 LMAN2 CTPS1 CCDC47 NDUFAF2 PTCD3 WDR48 CTNND1 HTT DCAF7 ARHGDIA H2AC11 TIMM23 TMEM126A RAB14 RPS15 PDIA4 ACTB GLRX3 PGD IPO11 CISD1 S100A9 MAX PDHB KRTCAP2 TECR GFPT1 DNAJA3 SNRPB PCNA VPS35 YWHAB NDUFB4 LTA4H RAB7A GTF2H2C CRTAP CANX PRDX4 EEF1B2 CETN2 ATP6V1A RABL3 GNL3L ACACA UBQLN2 OSTC GCAT ZNF24 TUBB3 MDN1 THOC3 MTHFD2 APBB1 CCT5 ATP5F1C EIF4H ATP6V1H RPLP1 MFAP1 POLA1 AP2M1 PDCD2 RPN1 ATAD3B KDM1A MLF1 RPL3 CLINT1 ZW10 PHF12 MTX2 CUX1 PARP2 H3C14 CWC27 RAVER1 CYB5A NCBP1 PQBP1 MCM3AP PGRMC2 RPS26 PPA2 STAT1 ATP2B1 PRDX6 PSMD12 PEX11B GOT1 AMBRA1 SEC23B UPF1 RPS27 INTS1 TMEM14C HAT1 DHX9 METTL13 ALDH2 RPS16 POTEE IQGAP2 PSMB2 PGAM5 TERF2IP TUBA1B MAT2A RAB8A FKBP4 BBX IQSEC1 H4C16 NOLC1 EIF5B POLR2E DEGS1 STRAP APRT VAPB CAND1 MCM3 HLA-A AKAP8 MANF DLX2 TMEM205 HNRNPH2 HDGF DLAT ANKRD26 UQCRC2 DDX21 TRIM28 ENAH CISD2 PPP1CB TUBA1C ALDH18A1 GPX1 NCEH1 DDX42 SCAF4 KRT6C HERC1 NCAPD3 STMN1 COPB1 TUBB4A BSG BUB3 RPL23A SON CPT2 API5 H2BC18 CD81 TRIM4 NUP155 RPS28 BASP1 HIGD1A GMDS TUBA8 INTS12 LLGL1 RPAP1 GDI1 LAMTOR1 POLD3 CHCHD3 CALM2 DCAF8 HOXD13 AAMP PCYOX1 NCOR1 QRICH1 HACD3 ATP1A1 CSNK2A1 HNRNPA2B1 RRM2 SLC25A13 SKIC3 MCCC2 NUP133 TOMM20 ASNS TXNDC5 CEP170 FAR1 IARS1 SDR39U1 GNAS LRRC47 HDAC1 PLEC RAB3D DPY30 SIPA1L2 ELAVL1 RAF1 NOM1 ST13 SPTAN1 PCBP2 PSMD2 SPTBN1 MARCKSL1 RPL19 COX5B SMC2 SLC5A6 PPM1G DNAJC9 YBX3 GNB1 DSG2 MCM2 VDAC3 TCP1 PEBP1 PRPF6 RHOT2 EMD DYNC1H1 NUP205 RPL26 NIPSNAP2 PPP6R1 H2AC18 GNB2 SEC11A KPNB1 MCMBP RAD50 LBR TPR P4HA1 TUBA1A CNOT3 HSD17B10 ALDOA CDK1 HLA-B ERH MELK PUF60 NME1 RPLP2 NUDT21 PDK1 RAP1A NPLOC4 EIF4B PRDX2 CCT7 NUCKS1 DDB1 SET RPS21 EZR TRMT112 DBN1 CCT8 UBE2L3 BTF3 LTV1 AARS2 HNRNPAB NKAP CERS2 AMOT DNAJC19 RPL26L1 SLC25A10 CHD8 DSC1 GATAD2B DCTN2 DPF2 CD2BP2 PSMD8 TMX1 ATIC COX7A2 GOLGB1 GALK1 PDCD6 RPS9 LMNA HMGB2 PIH1D1 IRS4 ANP32E ACTBL2 PRXL2A AGK USP19 ZKSCAN1 RPS5 CDKAL1 TCERG1 WDR36 RDX CDS2 KIRREL1 EIF3M PHB2 RPL18A P4HB SSR3 NPM1 PHB1 RNH1 ETFDH CRKL HSPA1L DHX30 SMC4 C1QBP FLNA GPI RANBP2 PPA1 SACK1H PDIA6 DDX47 LONP1 RECQL4 TRIP13 ZNF428 TIMM8B TCP11L1 PFAS RPL13 IPO7 NOSIP CS RPL12 ERP29 CDSN NUCLEOLIN RAB18 MYH10 AFDN RPL18 ATP5PD YWHAH AATF DLST MCM5 ING2 XRCC1 YTHDF2 SUDS3 GTF3C6 ZNF281 NDUFS2 TAGLN2 RPA2 POLR2C TIMM9 PYCR1 GNAI1 NUP210 GCN1 RPL32 CHMP4B CPSF1 CHP1 NCAPD2 COMT HSPA6 RPL22 NELFA RCN1 DDX41 CA2 SENP3 TAF8 PTBP1 FANCD2 UBE2E1 MLEC ATL2 CAPZB RAE1 PSIP1 MAZ NCAPG2 TAF6L XPO7 HSPA2 PSMD3 ACTA1 NUMA1 MYH9 DNAJC10 RAB2B RPS23 RETREG3 ZPR1 SLC3A2 H3C7 POLD2 LKAAEAR1 PPP1CA SEC61A1 HDHD5 GSR CEPT1 SLC27A4 RAB6A MAGED4 HNRNPF ATP5MF MRPS34 HCFC1 AKR7A2 MRPL14 TUBG1 RPS27A PIK3R2 EDC3 CTNNA1 ENO1 NUP93 RNF130 BAG1 PSMC1 SRPRB ERP44 NELFCD SSR1 TLN1 KPNA4 DLD CPNE5 SPTLC2 RPL5 PABPC4 RARS1 RPL10L SND1 MTREX ANXA5 MDH2 SNRPD2 GIGYF2 MYBBP1A PELP1 SALL1 SINHCAF TFRC TIMM50 CALR ARFGAP1 XRCC6 KRT77 VAPA TOR1AIP1 RHOT1 CDIPT DDX3Y NONO ARF4 GART LIG3 GLA KLF16 PHGDH HNRNPM PRKDC PRRC2C GPKOW NUP188 ING1 MMAB XRCC5 SURF4 CYB5R1 RUVBL1 DHRS7B TACO1 FIP1L1 PCNP ACO2 RPL11 RPL7 RPS6 EPHX1 SCAMP3 FLNC WAPL RBM39 SSBP1 DNAJB6 POLD1 TCAF1 GNPAT MLLT11 KIF11 PFKM VAMP2 ADD1 MYO1C MIF PGM1 RPL29 SRSF3 SART1 GRPEL1 DHFR TFCP2 SMTN RPS12 RBFOX2 CDC37 NACA CBFB OAT EHMT1 DPM1 QTRT2 TMED10 ACOT8 NSDHL ABCF1 XPO5 VPS4A NIPSNAP1 PNPLA6 AGPS ASPM MRPS35 DHCR7 PFN2 CMPK1 SUB1 STIP1 MTHFD1 AGPAT1 ABT1 SUN2 TKT HPRT1 CCT6A SLC1A5 H1-3 CBX5 AUP1 PLS3 UQCRC1 RANGAP1 SLC25A3 WDR6 ANP32A NNT IK MCTS1 NOL9 ALDH1B1 SCN1A RPS24 TAF10 NPM3 SAP30L HSP90AA1 TMPO PAICS STAT5B MAP1B RAB5B DNAJB2 KDM3B GATD3 RBBP4 HSPA8 YARS1 CHEK1 TPI1 PAPPA SIN3B SSRP1 SAMHD1 TPX2 RPLP0 HSD17B11 DNAJB11 TTC4 SRSF2 ILF3 RFC2 ELAC2 CAP1 PSMD11 SRSF11 GRHPR SAP130 DDX39B NAP1L1 PI4KA RPL22L1 SLC25A22 DSG1 ATP1B3 ATP5PF IRAK1 ECHS1 KARS1 EMC2 CDKN2A CDC42EP1 ACSL3 AIFM1 S100A11 PRDX1 PES1 G3BP1 CAPZA1 ZC3HAV1 TPP1 MAGED1 AGAP3 CTTN OGT PFKP RPL24 PLOD1 LPCAT1 RPL8 GRN SFXN1 PON2 NUP88 CUL7 IGF2BP3 ACTL6A SEC24B GTF3C5 GLG1 ABCF2 ESS2 UTP14A EIF3CL MTA2 CAD FAF2 CSTB HSPBP1 ALYREF RPL15 CIAPIN1 RPS3 GPN1 RAB5A EIF3A GSTO1 SRP68 PSMA2 ECD COX4I1 DCTPP1 CLTC UQCRB DSP RPL6 AP2A1 TYMS PRMT1 EEF1G LDHB HOXA10 HBP1 VARS1 PDXK NDUFS8 RAN MYO6 SF3B2 CUL4B BCKDHB PRPF8 GMPS TP53 CAPN2 ARID4B RPS2 XPO1 SAP30 PSMA5 RBM10 DNAJA2 GDI2 HTATSF1 SRRT RTN3 GCDH BAG2 TM9SF4 RFC5 HSPA9 VCP SNAP23 TUBB2B LUC7L2 NFKB1 GANAB PCID2 DYNLRB1 BCAP31 EEF2 RNF40 RPL30 TGM3 SF3B6 ZNF507 PSMC6 AP1G1 EIF3E TMIE ATP1A3 IPO9 PARK7 RNPEP EPRS1 PYCR2 U2AF1 QPCTL RICTOR BAG3 SF3A1 GLO1 IDH3B IPO5 MYO1D ACBD3 BRAT1 COPA HNRNPH3 HSPA4 NAP1L4 EEF1A1 MLF2 PRAF2 DDX20 H3-3B HSPH1 VWA8 PPOX MYCBP2 KHDRBS1 SNRPA1 CALD1 SLC25A6 PFKL COQ8A FOXC1 SUCLA2 BAHCC1 RPL21 LUC7L3 ITPA MBD3 FLNB ARCN1 FHL1 LDB1 ACADVL RCC2 ATP5MG PTGES3 MYO9B BAG5 MTCH2 SERBP1 CD99 SF3B3 CCT3 ATP5PB TMEM11 NMT1 NELFB SHPRH CCDC8 PPP6C RRP1B EIF1 TMEM263 YWHAG SORT1 POM121C MCM4 RPS7 CLTA PSMC5 NSF FHL2 DHX38 SCFD1 EMC3 DDX39A MRPS27 RPL38 THRAP3 RPL28 CHCHD4 GTF3C1 SEC63 HSP90AB1 ZNF644 BRMS1L NUBPL MTPN RAB1B ARF1 SMC3 ATP5F1D HSP90B1 HOOK1 BAG6 SRRM2 PAXBP1 SGTA ACTR3 CABIN1 CCT4 H2AX SRSF5 HNRNPU ABHD14B DHX15 PAF1 FERMT2 FBL HNRNPA3 ACTN1 EIF3F PPIB TK1 APOO PGRMC1 HK2 SPC24 RPL10A CUTA RPL10 FARSA BANF1 NASP FLG2 TUBB4B HAX1 AAR2 SKIC8 CRTC2 KCTD12 PRKCSH PELO HRNR STAT3 PARP1 VKORC1L1 VAMP3 RPL37A DIS3 USP33 TUBB2A P4HA2 DNAJA1 IMPDH2 HCCS GSTP1 IMMT PGK1 RCC1 BAG4 PHF6 PABPC3 STT3A H2BC26 NDUFA5 NAT14 DDX6 PDE12 CLPP SUCLG2 GTF2I PSMB1 AHSA1 RHOG FBXO22 MMS19 H1-10 PHF8 RPS4X ZNF655 PSME3
Column: NIHMS1584956-supplement-4.xlsx-Comp_NR-ProteinList_dNSAF-Unnamed_12
Caption: (HDAC1 and SAP130) and may require these proteins for capture by SIN3A (Figure 3C; **Table S3**)

Genes (215): FHL1 SCN1A SLC16A1 PPA2 PCMT1 PDIA6 LDHA BAG1 CCT2 CSE1L PRDX2 DCTPP1 SRPRB RHOA RPL11 BAG4 RPS16 CMPK1 H1-3 TUBA8 HRNR BOLA2B SDHB SLC25A5 MYL6 DUT RPS14 RELA RPLP2 HSPD1 PKM ZPR1 SF1 LDHB ENO1 HSPBP1 HSPA1B PRDX3 MTHFD1L RPL4 CLTC ALDH1B1 HSPA8 S100A11 TUFM ACTN4 RPL12 PLK1 CRKL HSPA4L NPLOC4 RPS27A IDH3B DNAJA3 FLNA DBN1 CNBP TUBA1B RPL23 RPL23A RPS8 DNAJA2 CLTA TPM3 ACLY GSTP1 RPLP1 PHB1 HNRNPH2 EIF4A1 PHB2 HNRNPF RPS28 KHSRP KCTD12 NT5DC2 PCBP1 LGMN TUBB4B SEC23A CFL1 PDCD6IP EPRS1 TARS2 MTHFD2 HADHA CALM2 HSD17B10 TXN GATD3 RAB1B PRDX6 TUBA4A GLRX3 RUVBL1 PPA1 CAPZB ATP5F1A MCCC2 PPIA SSBP1 MCM3 MIF ASNS HSPA9 NAP1L1 HSPA1L PRDX4 C1QBP PSMC5 AIFM1 DYNC1H1 YWHAZ SNRPD1 RAB1A VAPB MARCKSL1 RPS5 RPS2 MDH2 CCT7 FASN HNRNPK EEF1A1 MLLT11 YBX1 GRPEL1 TCP1 SDHA HSP90AA1 TLN1 ZC3HAV1 RPS3A ECI1 CAPZA1 CTPS1 FERMT2 NUP93 PHGDH EEF1B2 TUBB6 TUBB YWHAE YBX3 PRKDC PRDX5 SSR4 EIF5A PRDX1 STUB1 CANX SRSF3 TUBA1C GAPDH EIF4A3 SPTAN1 PSMD4 RCN2 ERP44 PGRMC1 BAG3 PAICS RANBP1 NUP188 TRIM28 ATP5F1B PCBP2 ACTB EEF2 ATP1A1 GLO1 BAG5 MCM5 DNAJA1 MTPN HSPA2 STRAP TXNDC5 ATP5PD CKAP4 DCTN2 NPM1 ACAT1 HSPA4 NFKB1 VCP RPS3 HSPA6 KPNB1 UBAP2L HSP90AB1 CDC37 SLC25A6 SERBP1 HNRNPM PSMC2 P4HB CCT8 NUCLEOLIN RPL13 HSPH1 TUBA1A PDIA3 PCNA RPS17 CSTB TOMM20 BAG2 TUBB4A SEC13 HNRNPH1 TARDBP EIF4A2 CCT5 YWHAQ
Column: NIHMS1584956-supplement-4.xlsx-PSM_Halo_control_2-Unnamed_1
Caption: (HDAC1 and SAP130) and may require these proteins for capture by SIN3A (Figure 3C; **Table S3**)

Genes (70): CPSF1 ACTC1 CLTC ATP5F1B PRDX6 HSPA1B LRPPRC NUP43 ACTA1 RUVBL2 EZR NUP214 HSD17B12 GANAB TUBA1C HADHA MYO1C SNRPD3 RPL17 NDUFS3 TUBB CAND1 PRDX4 TYMS EEF1A1 HSP90AB1 ATP1A1 TUBA4A CALM2 ATP5F1A ACTBL2 C1QBP TUBA1B RPS23 PRKDC RFC2 TUBA1A TUBB6 HUWE1 RPL12 SPTAN1 PHGDH HSP90AA1 HSPA4 NUMA1 SLC25A5 PRDX1 PDHA1 P3H1 TUFM HSPD1 HSPA9 HSPA8 NUDT21 PKM CLPP MIF PUF60 PPIA MDH2 MTHFD1 RPS7 SDHA PCMT1 HSPH1 TUBA8 FASN HSPA4L ACTB PRDX3
Column: NIHMS1584956-supplement-4.xlsx-PSM_Halo_control_3-Unnamed_1
Caption: (HDAC1 and SAP130) and may require these proteins for capture by SIN3A (Figure 3C; **Table S3**)

Genes (563): RAB5A MTREX SLC5A6 HMOX2 RPS28 PSME3 HSPA9 ATP5F1C RAB1A RPL18 CALML5 KRT77 GNB1 FLG2 TM9SF3 RPS16 ALDH3A2 GOLGB1 ACTR1A FKBP4 ENO1 KPNA2 HSD17B11 KRT6C HAT1 SLC16A1 HSP90AA1 NNT RPL7 YWHAZ ATP2B1 XPO5 PSMC1 VAMP7 PFN1 SPTAN1 RBBP7 UQCRC2 NCBP1 PSMB1 SLC1A5 MTPN POR GCN1 PON2 YWHAB ELAVL1 TMEM14C ATAD3A RAP1A ATP5F1A CLPTM1 ALB TIMM50 RHOT1 RPSA HSPA1B DDX3X SEC11A UQCRB CALM2 ATP5MG TRIM28 H2BC18 ERP29 NUMA1 IPO4 SLC27A4 RPS3 PSMD12 CRKL RPS10 KCTD12 NAT14 NUDT21 SF3A3 DDX21 RPS8 MTX3 DHX15 HNRNPAB IPO5 PGRMC2 NOLC1 COX5A ARF1 PSAP TUBA1C COX7A2 EIF3L NSDHL S100A9 SNRPD1 RPN2 HSD17B10 TMX1 CDS2 TARS1 DYNC1H1 PRXL2A HNRNPH2 CHCHD3 FAF2 HNRNPL DSP CD81 TGM3 LSM2 DDOST MAPRE1 DDX17 PUF60 RAB21 SLC12A2 DEGS1 MSH2 MTCH2 NDUFAF2 CCDC97 PCNA HNRNPU EEF1G NPM1 TMED4 ICMT ACSL3 ZMPSTE24 HSD17B4 PPIB EFTUD2 HACL2 TPI1 HSPA2 DNAJC7 CYP51A1 HSPA4 VAT1 LAMP1 UQCRC1 PPP2R1A ACTN1 HSPA8 NAP1L1 PHB1 AARS1 EZR CISD1 SACM1L SFXN1 PCBP1 TKT ARHGDIA TIMM23 JUP NOP56 TMEM126A RAB6A RPL9 NIPSNAP2 COPG1 ETFDH H4C16 SPTBN1 GATD3 RAB10 PYCR2 MARCKS STIP1 RPS27 EMD AGTRAP MIF DNAJA1 MTHFD1 SPTLC2 GNAI2 PIGK GART RHOT2 LMAN1 TUBA1B RDH11 GDPD1 CKB CPT2 KRTCAP2 RPL4 SLC25A11 TUBA4A ACTA1 RPL8 H2BC17 RAB8A RPS26 RANBP1 CAND1 CPSF2 PSMC3 GANAB SLC25A6 KPNB1 VDAC2 ATP1B3 NDUFS3 ATP5PB COX6B1 RBM39 ATP5PO NDC1 CCT2 SNRPD2 MCM3 ATP2A2 PREB DCD RAP2B PEF1 PRDX2 H1-3 RPS4X CDC42 ASNS PAICS VAMP2 STX12 DCTPP1 CCT5 HM13 H2BC26 RAP1B RUVBL2 GNAI3 CYB5R1 DDX46 ETFA COPA RAB1B CYB5A LRRC59 PCYOX1 RPL29 ATL2 RETREG3 RPL30 ATP5F1B AGK MYH9 HNRNPA1 PEBP1 PEX11B OLA1 HNRNPF SLC3A2 CCT6A RPL5 RPS24 COX5B RAB14 LARS1 RPN1 SDHA PRPF6 BSG MTX2 RAB5C MBLAC2 EEF2 SRP68 SCAMP2 VCP VAPB RPL12 RPS27L NUP93 PRKDC RAB7A SET EPHX1 RAB3D PDIA3 EMC10 BAX GRHPR SDR39U1 STRAP TUBB2B CCT3 DNAJC10 RANBP2 AAAS PSMD8 CCT4 EMC2 ENAH TUBB2A GPI B4GAT1 RPL21 PKM P3H1 CHP1 ACAT1 RPS17 LRPPRC PFN2 VKORC1L1 SERBP1 HEBP1 RPL7A ATP1A1 TIMM9 DAD1 AP2A2 GNG12 ECHS1 PHGDH DYNC1LI1 PFKL RPS14 TOR1AIP1 GNB2 HNRNPA2B1 HNRNPK LUC7L3 DCTN2 RPLP2 HSDL2 RAB24 DNAJC19 SLC25A5 MDH2 AIFM1 PRDX6 PLOD1 AP2A1 CANX SF3B3 PCBP2 FAM3C TAF8 GNPAT SEC22B EIF3M CERS2 RANGAP1 PRMT5 COMT RBM4 LUC7L2 RAB2B STOML2 TUBA8 XRCC6 RALA SNRPA1 RABL3 OSBP CLTC SIGMAR1 TUBB LDHA H2AC6 ATP5ME CCT7 DDX39B SLC25A3 RPL23 SURF4 ALDH18A1 HACD3 ATP5F1D PPIL3 IGF2BP1 ANXA5 RPL18A GSTP1 VIM LMAN2 HSPH1 GDI1 RHOG MT-ATP6 RAB11B HSP90AB1 DSG1 TPM3 FANCI FAM162A POTEE HNRNPC IGF2BP3 SF3A2 SCAMP3 SRPRB FAM241B NUCLEOLIN PDIA4 HCCS TUBB6 TMED10 ATP6V1A PRPF8 ARL6IP5 DHCR7 MCCC2 LDHB DLAT RCN2 COX4I1 EEF1B2 AGPS VAPA HBB EPRS1 NRAS CYB5R3 HSPE1 NME1-NME2 ALDOA HSD17B12 PABPC1 RPLP1 AGPAT1 YBX1 KARS1 IARS1 FIS1 SDHB RACK1 LMNB1 TMPO XPO1 ALDH1B1 SNRNP200 TCP1 PGK1 VAMP3 P4HB SPCS2 MLEC EIF5A PARP1 RPS18 PHB2 PRDX1 CAD XPO7 SUMO2 RBBP4 KRT78 CPSF1 TMCO1 IMPDH2 MDH1 IMMT HNRNPM XRCC5 RPS6 AKR7A2 SSR4 HSPD1 SF3B1 H2AC18 RPS3A SSR3 GAPDH ECI1 COPB2 GALNT2 LBR H2AC11 RPS27A PGAM1 TUBA1A CISD2 APOO HADHA CSE1L TLN1 ILF3 PPOX ATIC ACTR3 ACADVL LMAN2L SCARB2 RBM14-RBM4 WDR82 DHRS7B ATP5PD RHOA MT-CO2 HUWE1 CA2 TUBB4B STT3A SCFD1 EMC3 RAB18 TMEM43 TOMM70 RPS2 TPR CPSF3 PFKP DHX9 PSMC6 PPIA PRKAR2A RCC1 TUFM DDX5 COPB1 IPO9 NDUFA5 HDAC2 TRIM4 CCT8 ACLY ACTC1 C1QBP RPL11 CFL1 CYB5B RPLP0 HSPA4L PDCD6 NSUN2 SND1 PDHB SLC25A10 YWHAE HSP90B1 RAB2A RTN4 EEF1A1 ACTB DLD FLNA OSTC KHSRP RAB5B PSMD1 EIF4A1 DDX41 SCD PGRMC1 TM9SF4 SSBP1 TMEM205 FASN PRAF2 PDHA1 ATAD3C ATP5MF BCAP31 NCEH1 NPEPPS TFRC PRDX4 DNAJC9 PSMD2 ATP5PF
Column: NIHMS1584956-supplement-4.xlsx-PSM_Halo_control_4-Unnamed_1
Caption: (HDAC1 and SAP130) and may require these proteins for capture by SIN3A (Figure 3C; **Table S3**)

Genes (507): TCAF1 RHOA H2AC11 PGRMC2 CDK4 HSD17B10 RPL5 LMNB1 GNB1 DNAJA2 PSMD2 HSPA8 ALDH2 PSAP MANF HSPA4L RPL13 RPA1 KHDRBS1 COPS8 XRN2 RPL29 POLD1 MCTS1 TUBB2B HSPBP1 YWHAE HPRT1 TUBB6 SFXN1 EIF2S2 SNRNP200 NACA SSBP1 HSPH1 SNRPD2 PRDX1 PAPPA PGRMC1 MYO1D PHB1 COX4I1 MAT2A PRDX6 EEF1G YWHAZ P4HB YWHAG EIF1AX BAG3 EEF1A1 KRT77 IRS4 UQCRB MYO6 SLC25A5 CAPNS1 RTN3 HAT1 ATP1A1 GSTP1 NONO TIMM8B HSP90B1 YWHAH RPN1 H2AC6 ATP2A2 PAG1 SNRPD1 NDUFS2 MYO1C CALR GTF2I NPM1 IPO5 HSPA4 RCN2 WDR6 SLC25A3 AIFM1 GLUD1 TECR DSP SPTBN2 ACTB TMED10 HSPA9 TAF10 MAGED1 SPTAN1 HNRNPH2 CANX PKM PRPS1 MTA2 TARDBP SSR3 DSG2 HNRNPA2B1 TRIM28 TMOD3 TAF8 AGTRAP AGPS VPS4A IPO7 CPNE5 CS HRNR TPI1 MDH2 GDI2 PTGES3 CPSF1 RPSA CPT2 BAG4 XPO4 EIF4A1 RAB14 MARCKS ANXA2 CHCHD2 CKB TERF2IP SRRM2 ATP5PD CYB5B PCNP SEC23A ECI1 GNAI1 ARHGDIA NAP1L4 NELFA CALM2 TUBB4A RPS28 SDHB SMU1 LAMTOR1 PDIA6 RPS8 NDUFB4 LUC7L3 TUBA1C TUBB CBFB RAB2A PFN1 GNAS CDC42 HADHA EEF1B2 BASP1 YWHAB HSPA6 PCNA PPA2 HNRNPH1 CPSF6 NPEPPS PDCD6IP DNAJA1 PSMD3 DYNC1H1 VCP MCCC2 GSTO1 ALDH18A1 CHCHD3 MSH6 GLO1 FANCI COX5A RPLP0 SF1 TACO1 XPO5 HACD3 NUP133 EPRS1 COX7A2 CHMP4B MYL6 SUMO2 ANP32A RPL7A RACK1 SPTBN1 PSMC3 PGD CCT4 TUBA1B BZW2 TXN HNRNPM HSPA1L CLTC CBX3 MSN HNRNPH3 RPS18 GRPEL1 STRAP PAICS TUBA8 ASNS CPSF3 PDIA4 CIAPIN1 DCTN2 TCP1 RABL3 ACTN4 TUBA1A MCM3 HMGB1 CUTA PRKDC PRDX5 CCT2 DNAJB11 HSPA1B CCT8 KRT6C U2AF2 PPP1CB CTNND1 POLD2 DDX46 EZR CTTN P3H1 IMMT DYNC1I2 POR ENO1 TAGLN2 FAM3C RANBP1 MYL12A JUP SMC4 MTREX XRCC5 RTN4 NUDC PPP2R1A EEF1D RPL12 SFPQ OAT TMEM205 GMPS HNRNPF RPS27A EIF4B AFDN GNG12 ERGIC1 DNM1L RPL23A PSMC5 CCT6A DHX9 USP19 ADRM1 PDK1 PIN1 PHGDH CYB5R3 YTHDF2 RPL10 CAD H2AC18 MT-CO2 PSMB2 MARCKSL1 ST13 RPL11 RPL38 COX15 LIMA1 CRKL CSE1L PRKCSH ARMC6 CHID1 DLD TM9SF3 DLST NUP205 ATP5F1B VAMP3 PCMT1 ATP5F1A ESYT1 LONP1 NME1-NME2 STMN1 RUVBL2 VDAC1 SRPRB SLC1A5 ERP29 DHCR7 LDHB DYNLRB1 TMEM165 DDX17 TUBB4B GNAI2 SOD1 AUP1 EIF5A UBQLN2 SLC3A2 HSPA2 DCD FLNB HSPD1 CFL1 CCNK NUP93 DBN1 HSP90AB1 HSP90AA1 KCTD12 PLEC MFAP1 BAX EIF4H LGMN ATP5PO CALD1 EIF3A BTF3 LSM2 PRKAR2A CLPTM1 HSDL2 ACTBL2 MMAB PARP1 CD99 PSMC2 RPN2 PEBP1 COPA CAP1 TMPO PHB2 HADHB TRAP1 GNB2 TPR EIF3F LDHA SLC25A13 RAB1B PDE12 MYO1B ARL6IP5 TKT TMX1 HMOX2 GCN1 TPM3 GALK1 SKP1 SF3A3 SERBP1 CDKN2A CDC37 SDHA PGK1 ECHS1 API5 MYH9 XPO1 PEF1 HECTD3 LRRC59 GLG1 PABPC3 RBM39 UBXN4 ACAT1 CKMT1A GRWD1 STIP1 PARK7 UBE2L3 PSMC1 PCBP1 MIF ATAD3A ALDH1B1 PDXK ANP32B PPIB ACTC1 CSTB KPNB1 RUVBL1 CRTAP DDX3X EIF4A3 SGTA TUBA4A ERLIN2 RPS3 CCT7 DNAJC10 STOML2 NUCLEOLIN RFC4 PRDX4 PFKP PRPF8 PPT1 PPIA FLNA DUT MAPRE1 PSME3 DDX39B NSUN2 ENAH PLS3 KPNA2 HNRNPK DYNC1LI1 ACLY SET PDHB SNAP23 KPNA6 LARS1 H1-10 CYCS CERS2 ABCD3 SCAMP3 ATP5PB PGAM1 EEF2 POTEE SEC63 CCT3 PSMA7 ARFGAP1 TUBAL3 IMPDH2 NELFCD IQGAP1 LRRC47 VIM GNAI3 HCFC1 KHSRP LUC7L2 PCBP2 CDK1 LBR SERPINH1 TUFM MCM4 COPS4 DDX21 CCT5 UBAP2L MYH10 CPSF2 SAMHD1 GANAB CHCHD4 PI4KA MATR3 C1QBP PABPC1 TMIE GAPDH SRSF11 RPLP1 RPLP2 ARCN1 PRDX2 TUBB2A HNRNPA1 LRPPRC PUF60 TLN1 FASN CORO1C ATP1B3 RPS20 HINT2 MTHFD1 CTPS1 RRM1 ACBD3 PSMD1 BANF1 CLTA
Column: NIHMS1584956-supplement-4.xlsx-PSM_Halo_control_5-Unnamed_1
Caption: (HDAC1 and SAP130) and may require these proteins for capture by SIN3A (Figure 3C; **Table S3**)

Genes (15): ATP5F1A TUBA1B EEF1A1 HSPH1 HSPA1B TUBA1C PUF60 HSPA4L TUBA1A TUBA4A TUBB TUBA8 HSPA4 HSPA9 HSPA8
Column: NIHMS1584956-supplement-4.xlsx-PSM_Halo_control_6-Unnamed_1
Caption: (HDAC1 and SAP130) and may require these proteins for capture by SIN3A (Figure 3C; **Table S3**)

Genes (68): PPIB TMED10 TUBA1A JUP HSPA9 LMNB1 HSPA1B SSBP1 P3H1 MIF EEF1A1 SLC25A3 TUBB4B P4HB CLTC TCP1 DCD HADHA KRT6C PUF60 HSPA4L NACA RPS27A HSP90AB1 RCC2 ACTB PFN2 TUBA1B RNF130 HSPBP1 TXN TUBA8 TUBA4A HRNR SLC25A5 HSP90AA1 CLTA KRT13 HSPA8 ATP1A1 PRDX1 PRKDC HNRNPH1 RUVBL2 FLNA HNRNPH2 CTTN EIF3D NUCLEOLIN HSPH1 TUBA1C CAD ATP2A2 TUBAL3 TUBB RPS28 YBX1 ATP5F1A EEF1A2 HSPA4 SUB1 HNRNPK ENO1 CKB LDHB PCBP1 RPN1 PKM
Column: NIHMS1584956-supplement-4.xlsx-PSM_Halo_control_7-Unnamed_1
Caption: (HDAC1 and SAP130) and may require these proteins for capture by SIN3A (Figure 3C; **Table S3**)

Genes (90): HADHA TUBAL3 HSP90AB1 SNRPC SNRPD1 CLTA TUBB4B PUF60 SLC1A5 COPB2 ATP5F1B TUBB2A TUBB3 EEF1G SLC25A5 HMGB1 ACTC1 ATP2A2 PDIA6 BTF3 EEF1B2 PPIB SLC25A6 C1QBP RCC2 TUBA8 TUBB P3H1 PHGDH ATP1A1 RPLP2 KHSRP EIF3D EIF1AX NUCLEOLIN TCP1 PCNA EIF4A1 EMD ACTB HSPH1 TUBB2B TUBB8 HNRNPF MIF RPS27A CLTC NAP1L1 PCBP2 HSPA9 EIF3L RPS11 FASN CRKL EEF2 MCM3 TUBB4A NACA PCBP1 CTTN TUBA4A SF3B3 DYNC1H1 SLC25A3 NAA10 PRDX1 NNT PRKDC HNRNPH1 DNAJA1 RPS3 HSP90AA1 TUBA1A STRAP DOK7 RBBP4 TUBA1B HSPA1B HNRNPH2 ATP5F1A TRIM28 RBBP7 HSPA8 LDHB EEF1A1 TUBA1C ACTA1 HSPA4L HSPA4 RPL23
Column: NIHMS1584956-supplement-4.xlsx-PSM_Halo_control_8-Unnamed_1
Caption: (HDAC1 and SAP130) and may require these proteins for capture by SIN3A (Figure 3C; **Table S3**)

Paper: PMC7217224 (part 1 of 3)
